Gene lists read by software from the paper's tables and supplementary files (Rummagene). Names were converted to human gene symbols, whatever the organism studied; row order is not kept.

Genes (12): FGF1 FGF10 FGF16 FGF2 FGF20 FGF22 FGF3 FGF4 FGF5 FGF6 FGF7 FGF9
Column: pone.0244368.s002.docx-0-Unnamed_0
Caption: 9 and 16 are binding with high affinity to Recifercept (Table 1; S1 Fig; **S1 Table**)  Recifercept-human FGFs kinetic constants raw data.Binding between Recifercept and human FGFs isoforms was determined by surface plasmon resonance spectroscopy (SPR). Recifercept was immobilized on a CM5 chip and each FGF subfamily was analyzed on a new immobilized chip. hFGF9 was used as an internal run control and was loaded before and after the tested subfamilies. For each FGF, a single cycle kinetic was performed with 5 concentrations from 0 to 16 nM. Following curve fitting, each sensorgram was manually examined for data quality according the following acceptance criteria green quality control, reliable Rmax (not more than 10-fold the observed RU level response), Chi2 < 2 and U-value < 25. hFGF9 was used as an internal run control and was loaded before and after the tested subfamilies. * FGF8 subfamily was analyzed with 16 nM of heparin in order to reach acceptance criteria.(DOCX)  Click here for additional data file

Paper: PMC7769458
